Gene lists read by software from the paper's tables and supplementary files (Rummagene). Names were converted to human gene symbols, whatever the organism studied; row order is not kept.

Genes (330): ADH5, ATP5F1B, RPS13, SPRR2F, ANXA4, GYS1, IDH1, PDLIM7, LTF, DPYSL2, FH, RAB21, PPP2CB, TAGLN, PON1, ATP2A2, PEBP1, RPL10, SERBP1, ARF4, HNRNPA2B1, ANXA5, RPS16, HBA2, SPTBN1, GPI, NNMT, ACLY, TAF15, LIMS4, IARS1, ADH4, HSD17B4, DARS1, ALDH4A1, CS, ACOX1, C3, SEC22B, RAB6B, COPG2, ACSF2, PPIC, JUP, PHB2, PGAM2, HNRNPA1, EIF5A2, SERPINH1, RPL9, RPS6, RPL29, RBMX, AK3, PGD, RPL3, SCFD1, TMT1A, HSPA6, AIFM1, PDIA6, RPL6, PSMD14, PCBP1, ITIH2, F2, ACTC1, PHB1, TPM4, H4C4, TMEM33, ACSL4, ALDH2, LIPE, CNN3, ASS1, RAB2A, CCT2, ACTR2, RPS28, RRBP1, LASP1, CORO1C, STOM, CLTC, PPIF, EIF4A1, DDX1, HACD2, PSMD2, HBB, ACTN1, NAMPT, SHMT1, RPL26, RPLP0, SLC25A1, GLUL, ACTR3, HSP90AB1, LARS1, PPA2, LUC7L, EIF2S3B, SRI, CALD1, RPS8, MAN2A1, PRSS3, HSPA5, SLC25A5, CKAP4, RPL32, DDOST, MGST1, ARL11, SUB1, TUBAL3, PRKDC, RPL30, TLN1, HADHB, VPS29, TAGLN2, RPS15, RPS3A, ACADS, AHSG, PRDX6, GPAM, GK3, TCP1, RAP1B, GNB1, H2BC15, EPRS1, ACO2, DCXR, RPL34, S100A6, ETFB, ESYT1, MYH14, ACAA2, FASN, PEMT, IDH2, DSTN, ACSL1, THBS1, IQGAP1, PDHA1, MYL12A, ACYP2, TSPO, HRNR, RPS23, GSN, ATP5MF-PTCD1, HSPA8, OCEL1, MT1X, CAT, ACTB, ECH1, CBLL1, VDAC2, PYGL, RPL18A, TPM3, STT3B, MAOA, IVD, ARPC1B, SHROOM3, RPL22, TUBB2B, TRIM21, GLUD1, SLC25A6, VPS4B, HNRNPA3, TUBB6, EWSR1, RAB5C, PGM1, ARF1, HNRNPU, GPD1, DSP, ENDOG, LRRC59, TPM2, CSRP2, ATP5PO, ARPC2, AKR1D1, P4HB, ALB, ZYX, HMGCL, LGALS1, CAVIN1, DBN1, HADH, RPL14, RETSAT, ACO1, ACP1, ANXA11, CFAP44, TUBB4B, RPL8, CCT4, G6PD, TXN, DECR1, TECR, CSNK2A1, MAPK1, MSN, PDIA3, EHD2, RPL35, HSD17B10, PFN1, FHL1, SERF2, MAP4, TUFM, AGL, RTN4, ANXA7, RPL13A, SCP2, TKT, ACACB, ALDH6A1, SEPTIN7, SEC61A1, DYNC1H1, CCT3, RPL17, LMNA, DDX3X, RAB1B, RPS25, AKR1C3, H1-5, SLC25A11, SLC25A3, ANXA6, IMMT, RPS9, MYO1D, NPM1, RPL7A, HSPA9, HSD17B12, RPL15, TMOD3, SCD, GLRX, RPS14, RPS18, GBE1, ACTG1, SYNCRIP, MTHFD1, AKR1C2, ACOT2, SAR1A, ATL3, RPS5, ALDH1L1, HADHA, HSPD1, ACSL3, HMGN3, AHNAK, PSAP, PDHB, ARPC3, MYO1C, ATP5F1A, MTDH, HEXB, PC, SLC25A4, PRDX2, ETFA, UQCRC2, ATP5MG, FERMT2, PRXL2A, TPI1, AHCY, H1-6, DHCR24, LANCL1, RBM39, RPL24, LDHB, HNRNPM, MDH2, ACTA2, ECHDC1, FLNC, ARPC5, TUBA1A, RPL28, MYOF, ACADVL, RPS3, RARS1, RPL12, FABP5, SURF4, GSTK1, MT-ATP6, RPS2, ADH1B, FABP4, ACAT1, MSH5, CAPZB, HNRNPK, RPL37A, ATP5F1C, CTSD
Column: 40170_2025_393_MOESM1_ESM.docx-2-Genename

Genes (18): PPP2R1B, IGF1, ACACA, PFKFB4, CPT1B, PPARG, AKT1S1, PFKFB3, ACACB, FASN, CD36, PPP2R2C, SREBF1, PRKAA1, LIPE, PCK1, ADIPOQ, MLYCD
Column: 40170_2025_393_MOESM1_ESM.docx-3-GeneSymbol

Paper: PMC12100974
